Paper: PMC12220564
Source: Rummagene, which extracts columns of genes from supplementary tables. Genes are given as human symbols even where the study used another organism, and not in the table's order.

Column: 12916_2025_4198_MOESM1_ESM.docx-0-Characteristics
Genes (13): ATR, BIRC3, FAT1, JAK2, KMT2C, KMT2D, LRP1B, PGR, PIK3CA, PRKDC, RICTOR, STK11, TP63
